Paper: PMC9557149
Source: Rummagene, which extracts columns of genes from supplementary tables. Genes are given as human symbols even where the study used another organism, and not in the table's order.

Column: fmolb-09-955193.nxml--Isoforms
Caption: glutathione transferases: alpha, kappa, mu, pi, sigma, theta, omega and zeta have been described (**Table 1**)  Genetic profiles for eight human GSTsGSTA1, GSTA2, GSTA3, GSTA4GSTK1GSTP1GSTM1, GSTM2, GSTM3, GSTM4, GSTM5GSTS1GSTT1, GSTT2GSTZ1GSTO1
Genes (5): GSTK1 GSTO1 GSTP1 GSTZ1 HPGDS
